Paper: PMC8786804
Source: Rummagene, which extracts columns of genes from supplementary tables. Genes are given as human symbols even where the study used another organism, and not in the table's order.

Column: 12035_2021_2591_MOESM1_ESM.xls-Supplementary_Table_5-Unnamed_9; 12035_2021_2591_MOESM1_ESM.xls-Supplementary_Table_5-Unnamed_21
Caption: Aβ load (CERAD ≥ 3). For our sex-stratified analysis, we focused on 20 cases (**1**)  Supplementary file1Additional file 1 (.xls)Supplementary Table 3: Prefrontal cortex cell type compositionSupplementary Table 4: Entorhinal cortex cell type compositionSupplementary Table 5: Prefrontal cortex differentially expressed genesSupplementary Table 6: Entorhinal cortex differentially expressed genesSupplementary Table 7: Enriched disease pathways in female cells in the Prefrontal cortexSupplementary Table 8: Enriched disease pathways in male cells in the Prefrontal cortexSupplementary Table 9: Enriched disease pathways in female cells in the Entorhinal cortexSupplementary Table 10: Enriched disease pathways in male cells in the Entorhinal cortex (XLS 1512 KB)
Genes (136): CNTN5, CDH20, SGK1, DHFR, CTNNA3, ZBTB20, CSMD1, TCF4, PLCB1, ERBB4, ERBIN, RBFOX1, LSAMP, CLASP2, GRIK1, PLCL1, NALF1, FMNL2, SLC24A2, FGF14, IQCJ-SCHIP1, RORA, PDE4D, GRIK2, ANKS1B, DLG1, ST18, DOCK4, SNAP25, DNM3, SLC44A1, DTNA, ADGRB3, RASGEF1B, PPP2R2B, PTPRD, ELMO1, CTNNA2, NRG3, GPC5, AGAP1, MAN2A1, EDIL3, DLGAP1, KCNQ5, SNTG1, DPP10, NPAS3, RNF220, PRUNE2, ANK3, FTH1, SGCZ, GPM6A, AUTS2, MBP, SPOCK3, LRRTM4, SLC26A3, PHLPP1, CALM1, CTNND2, NCAM1, SLC1A2, STXBP5L, LRP1B, PLP1, SPOCK1, FRMD4A, GALNTL6, HSP90AA1, TUBA1B, PIP4K2A, CLDN11, ATRNL1, CADM2, NRXN1, SLC1A3, ASIC2, SPARCL1, TMTC2, TCF12, CELF2, MEF2C, ROBO2, NLGN1, LINGO1, CNTNAP2, MAP7, TMEM144, SPP1, RALYL, NKAIN2, PEX5L, WWOX, CRYAB, PDE4B, RTN4, CCSER1, ZNF385D, CHN1, PTGDS, PLXDC2, MAGI2, ANK2, NCAM2, NTM, TTLL7, DST, IL1RAPL1, MAP1B, QKI, LHFPL3, NEGR1, SYT1, ADGRL3, LRMDA, PPP3CA, OPCML, FRMD5, UNC5C, GPM6B, ZEB2, LRRC4C, PCDH9, NCKAP5, KCNIP4, GAPDH, ADARB2, TENM2, GRID2, DLG2, NRXN3, DSCAM, DOCK10, SIK3

Column: 12035_2021_2591_MOESM1_ESM.xls-Supplementary_Table_6-Unnamed_9; 12035_2021_2591_MOESM1_ESM.xls-Supplementary_Table_6-Unnamed_21
Genes (221): DLG1, GRID2, HSPA1A, RAPGEF5, PCDH9, LAMA2, PCDH15, CHI3L1, MEF2C, ELMO1, DPYD, GAB1, RBFOX1, DST, HIP1, PTGDS, TRPM3, TMEM144, RTN4, HSP90AA1, ARHGAP24, ARHGAP25, QDPR, FMNL2, WWOX, SPOCK1, KCNH8, KCNIP4, CST3, QTMAN, CNTN5, GFAP, NRG3, MT-ND4, B2M, LRRC4C, AGAP1, LRP1B, RALYL, LINGO1, AUTS2, GPC5, CLASP2, NDRG2, CTNND2, RORA, S100A6, ARHGAP21, TMSB4X, CLDND1, LSAMP, MEF2A, PRKACB, ADGRL3, ANO4, ZDHHC20, TMSB10, DOCK4, CADM2, DLC1, NTM, ATP1B1, KIF2A, PEX5L, ADGRB3, SGK1, GPC6, MT-CYB, MT-ATP6, DIP2B, SLC1A2, FLT1, CTNNA2, DOCK10, FTH1, PRUNE2, NCAM2, SELENOW, CCL3, LAMP2, GRIK1, NAMPT, DTNA, CNTN2, ADARB2, CRYAB, FCHSD2, IFIT3, ADGRV1, NRXN3, OPCML, N4BP2L2, GPRC5B, SAT1, QKI, FOXP1, MOBP, MAP3K2, ABCA2, MT-CO3, SELENOP, NKAIN2, MAP4K5, ALCAM, SPOCK3, MAGI2, SNTG1, CCDC88A, NLGN1, FBXO32, ATP1A2, ERC2, CEMIP, PIP4K2A, DDX17, NPAS3, NXPH1, MT-CO2, DNAJB2, ANK3, AKAP6, CSMD1, TMEM123, TMEM165, NOVA1, DSCAM, CD74, SH3D19, MT-ND1, ERBB4, ANLN, SFMBT2, PLP1, MT-CO1, CLCN4, RPS19, PTPRD, RGCC, CLU, CCP110, SYT1, TCF12, SLC1A3, KCND2, SLC24A2, RBMS3, PLCL1, ARAP2, CNDP1, BRAF, SLCO1A2, MBP, GPM6B, TMEFF2, PLXDC2, ANK2, IL1RAPL1, FRMD4A, NCKAP5, LRMDA, RNF220, MAML2, APLP1, APP, PTPRK, HSPA1B, SERPINE1, KCNMA1, COLGALT2, SHTN1, APOD, DPP10, DYSF, GALNTL6, GPM6A, ST18, DLG2, ENOX1, SIK3, MT-ND2, NAIP, ERBIN, PPP2R2B, PDK4, FGF14, LHFPL3, NALF1, SPP1, MT-ND3, EDIL3, APOE, MAP7, TTLL7, FTL, CLDN5, CLDN11, PHLPP1, PWWP2A, ZFPM2, HES1, CERCAM, LRRTM4, PDE4B, VIM, CTNNA3, MAP4K4, ROBO2, MT2A, ANKRD44, FRMD5, GLUL, PSAP, DNM3, ZBTB20, TMTC2, NRXN1, SRGN, LRP2, CACNA1C, CNTNAP2, CNP
